Source: Rummagene, which extracts columns of genes from supplementary tables. Genes are given as human symbols even where the study used another organism, and not in the table's order.

Genes (259): INO80B, NXF3, TBCE, ANKRD2, CIAO3, ASB14, PGK1, FANCM, TUBG1, FDX2, EIF2B3, WDR44, SLC39A10, ATF5, PRIM1, BUB1B, SKA1, BGLAP, CHMP6, INTS15, SNX15, TFPT, PREB, HAUS5, ARHGDIA, PFDN2, PRPF19, SLC12A8, RBM19, PSMA1, WRAP53, AKAP17A, TMEM61, DKC1, VARS2, RNF41, NSMCE1, CRNKL1, UROC1, ANLN, CENPI, LSM5, USP39, ZMAT5, HSD17B10, ADAMTS18, ZNF730, PLRG1, DSN1, NUP88, JCHAIN, BRI3, EXOSC5, CWC15, RPL31, CUL5, TOPBP1, SGO1, COPS6, LSM6, CASP8AP2, CNOT4, KRTAP9-1, CAD, RBM17, CTDSPL2, POLR2H, RABGGTB, CLPP, CENPA, COG8, ABCB7, POP1, GNL2, RBM25, TANGO6, EIF2B4, ADGRE1, STPG4, UBA1, KIF4A, ANAPC4, CCDC51, MRPL34, ZC3H8, CTDP1, RBM42, MIEF1, RPS19, ACTR8, MRPS21, ATP5MF, ARF4, PPAN-P2RY11, OR2W3, PDCD11, VARS1, OXA1L, UBAP2L, MCPH1, ARL6, STX4, NCAPG, TREX2, MYBBP1A, RFC4, POLD2, PAXBP1, RRP9, TRAIP, PLEKHJ1, TMCO6, SOD1, SPC25, DCP1A, MRPS23, C2orf76, ATP6V1A, CHAF1B, SRBD1, MRPL35, MED12, POLR2D, TASOR, INTS4, VPS72, BABAM1, EMSY, SUPT5H, HAUS1, DDRGK1, HEATR1, DDA1, SNAP23, KIF23, RPP25L, GAR1, PPP2R1A, FANCE, FNBP1L, PSMD6, MRPL39, CHMP7, CNRIP1, CSTF1, LSM2, ZNF207, CHMP2A, NSD1, PPP2CA, CDCA8, TRIP13, ATP5MF-PTCD1, ZNHIT6, EXOSC4, FOXO3, TTC1, IK, SNRNP40, RRM1, MRPS33, MELK, SLC10A7, MRPL33, CASP8, ELOF1, INTS2, CFAP298, GEMIN5, ARCN1, MCM10, WDR3, ATP5ME, BMS1, SF3A2, MYBL2, MCM2, MRPL22, MATCAP2, MRPS9, APOL2, IL36G, PSMB2, SSR2, PGD, AFG3L2, MRGBP, GPN3, ALKAL1, POLA2, MRPS18A, PMF1-BGLAP, NDUFA8, CTSK, DRD3, NUP93, SYMPK, DCTN2, CEP295, GINS1, ZW10, SSRP1, CPSF1, BLTP1, BACC1, COPZ1, MRPS10, TIMMDC1, NUTM1, INTS3, NOP10, PHB1, API5, POLR2C, TFB1M, PPP1R12A, SNRPB2, DHRS7C, SUGT1, MRPS25, LONP1, ANKRD40, DDX23, NOP2, GOLGA8B, SMARCE1, SRFBP1, ERH, KCTD12, SPC24, MIS18A, PLK1, DTWD1, SHOC2, DIMT1, DDX56, WDR75, ZNF611, URI1, NUP62, PSMD4, KANSL3, ARL2, VPS13D, MAK16, CYB5R3, SMC1A, LSM10, UBE2F, GRAMD1C, CLSPN, POLR1F, PSMG4, CIT, RCL1, MAP3K12, PHB2, SMC6, RUVBL1
Column: 41419_2025_8164_MOESM2_ESM.xls-TableS1-gene

Genes (2072): IPO7, CXXC1, DTL, SUPV3L1, MED9, ATP6AP1, NDUFS5, NOC2L, ESS2, CENPX, ARID3A, ZNF335, ANAPC5, NCAPD3, SPRTN, EIF3B, UTP3, SLC39A7, SF3B2, FXN, DMAP1, DBF4, KIF18A, TADA3, TAF10, RPL30, TMX2, PSMB7, FARSA, PPARGC1B, RNF40, EEF2KMT, DDX59, CDK2, OR4N2, ACTR3, TCP1, LTV1, TUBE1, EXOC7, E2F6, EWSR1, TFAM, GTF3C4, TCEAL9, HSD17B10, PHF12, COX7C, TEX10, RNF113A, MCM3, DCTN4, KRTAP5-7, MRPS18A, FEN1, RPS28, GOLGA8N, TRMT6, WDR54, RPAP1, GOSR2, COPS4, NDC80, TEN1, SDHD, NELFCD, WDR82, ARPC3, RACGAP1, SLU7, VPS41, TUBA1B, PLK4, LONP1, COG2, RHPN1, RPL4, SRP19, TINF2, TBCC, UNC50, UBE2N, H2BC18, DNAJC17, PPP4R2, XPO1, SDE2, CSTF1, NUP214, KRABD5, EIF3E, VCP, IFITM2, EIF2B1, NRDE2, ATP5PB, EXOSC3, CHCHD1, ZNF763, GTF3C1, SDC1, PET117, TRA2B, MRPL27, SRPRA, RPL7L1, POLR3F, ACIN1, PRPF38A, RPS27, MCL1, HNRNPK, MRPS23, XAB2, USP37, ZNF506, TGS1, NUP93, POLR2L, RPS15A, INCENP, ZBTB35, ZMAT2, SLC4A5, PIK3R4, UBE2D3, SON, COPS5, U2AF2, CCDC86, EEF2, PPAN, NDUFB6, NFS1, KRT10, HSP90B1, MCM3AP, CDC5L, POLR1C, OR7A17, TTF2, DCTN3, NUP35, AIFM1, CEP97, C17orf58, HSPA5, CENPA, NOL11, AGAP6, IMPDH2, WDR46, YAE1, ANAPC11, H2AC4, RTF2, RUVBL1, RSL1D1, ATP6V1F, ZFC3H1, POLR3E, PSMC4, POLR1H, MRPL51, WDTC1, TUBA3D, ARGFX, RRN3, BRIX1, NAF1, MRPL17, MRPL15, NSMCE3, CDC23, NUBP1, CCDC174, NOL12, SETD2, MINDY2, RPS18, NAA35, DHDDS, WDR83OS, TUBGCP5, ATRIP, HAUS1, YJEFN3, CEP68, CYCS, MRPL36, KRI1, ISY1, SBNO1, RPL17, MRPS2, SLC25A26, NDUFB7, SEC62, PELO, ABCG1, SLC9B1, CCDC144A, SNRNP48, PSMG3, GNB1L, THAP1, MYO1H, SLC39A10, SERBP1, TNPO3, EXOSC7, RRP1, CSTF3, CYP2A13, SARS2, ZMAT5, SNRPC, TTI1, UTP4, RPUSD3, H3-3A, POLR1E, THOC7, IPO9, PRELID3B, RPL9, GNL3L, POLR1G, PXN, COX6A1, NAPG, HNRNPC, CDK1, ANKRD36B, KLHDC8A, UTP18, TUBD1, PPA2, SPCS3, CHD4, COQ5, GOLGA8R, OSGEP, LARS2, MRPS9, PSMC6, MRPL3, C6orf15, ORC4, WDR74, NUCLEOLIN, DAP3, ICE1, WDR70, YEATS2, UXS1, PFDN1, WDR24, YBX1, H2BC21, HSPA14, KIAA1143, UTP25, TSFM, DCTN1, TELO2, DDX23, WBP11, TRAPPC8, MCM5, RPL31, DPY19L2, BBLN, CCP110, TUBGCP2, GMPS, ACOT12, CCT2, COPZ1, ISG20L2, NOL9, VPS13D, ZNF207, MRPS34, BCS1L, NCOA4, RAD51, NAE1, RBMXL1, ALG11, RPS13, RAE1, CBLN1, EXOSC2, RPS12, AURKAIP1, RPL14, PTBP1, ELP3, ELOC, PSMA2, EIF2B4, SRSF1, XRCC3, AP2S1, PRPF19, ISCU, DDX27, ZCRB1, YKT6, ATR, GPN1, GET1, DPPA2, TIMM44, RPP14, COQ4, LIMS1, COX7B, ORC1, CCT8, USP5, PWP2, MED12, YARS1, SPTLC1, RBM48, TOR2A, ZNF574, VPS51, PKM, RGP1, ARL4D, NARS1, CPSF6, EEF1B2, SF3B6, RPL7A, ORC3, PSMD6, BTF3, NOP2, YJU2, NASP, SEM1, HAUS3, BET1, HAUS7, ANKLE2, STIL, HLA-C, RPS11, RRS1, FOXD4, UBA52, PSAT1, RPTOR, CRLS1, COX5B, PARS2, UBE2L3, NOM1, SMAGP, MAD2L2, TMEM258, EIF4G2, KLF7, RPL27, YY1, ANAPC15, NDOR1, MRPL9, CDK7, GAR1, RPS23, DDX3X, GLRX5, PNKP, LSM7, POLRMT, SPCS2, GTF2A1, MRPL4, SNRPD1, ARFRP1, SMC1A, NRBP1, MZT1, PPP6C, GAPDH, RPL7, TOP2A, CENATAC, CSNK1A1, PSME2, TACC3, MBTPS2, ABT1, ACTR2, ZNHIT3, UTP20, HINFP, MED26, RAD9A, MT2A, RAD21, TNNT2, SLC25A10, MRPS16, CCDC78, PDPK1, TRMT5, ZC3H18, LSM6, FBLIM1, H2AC8, ECD, KIF11, ACTB, EARS2, RPS7, ATP5F1D, FAU, ARCN1, NOL6, MTOR, ISCA2, HSPA9, USP17L5, RPL36AL, CSNK2B, MRPL19, ANAPC13, LSG1, GTF2F1, MCM2, CCT5, POLR2F, ALDOA, IMP4, HS6ST1, RPS14, POLE, NDUFA8, CPSF2, RPUSD4, HAUS5, UBC, LRRC37B, NDUFA6, COX5A, MMS19, PKMYT1, GOLGA6A, FDPS, LSM11, RPE, MED17, RRP9, PGPEP1, MED27, WDR75, COG8, ZFP69B, GJA3, NFATC2IP, WDR3, MRPL50, PSMG2, SF3B3, POLR1B, ARF4, NUP54, NSF, MED18, HOXC10, SMG5, ANLN, MRPL33, H2AX, ELP2, ZNHIT6, DNAJC11, SNAPC1, H3C13, EIF3D, DDX51, SRRM1, BUD13, SAMM50, HIRA, MCMBP, THOC6, RFC4, KLHL11, RPF2, MKRN1, NAA20, MRPL10, RFC2, NOLC1, MRPS11, MED31, HGS, CDC20, SKP2, DHX33, CCNB1, PHF5A, KRR1, CEP85, MBTPS1, MCM7, NOP16, RPL8, NANOG, RANBP2, TTC4, RBBP8, PPP2CA, ZNF468, ERCC3, CUL2, CDK11A, RSL24D1, MRPS10, NDUFAB1, RPS17, NPB, NAA50, USF2, MRPL28, YARS2, PAF1, HSF1, TBC1D28, CKAP5, STRAP, TARDBP, NIP7, PELP1, TERF2, SNAPC5, PPIL2, PPP1R10, RPL41, EIF4A3, BCL2L1, PPP2R3C, DNM2, OR2T5, RIOK2, RRM2, DSN1, DDN, TBCE, NPM1, ILF3, RTTN, PABPC1, TRNT1, SMG1, USP10, MSRB1, RBBP6, DHX37, TSEN34, SLC16A5, ATP5ME, TIMM23, ALG1, SMC5, SLBP, PRPF38B, EIF2S2, CACTIN, PFDN2, RPS15, RPL11, EBNA1BP2, SNRNP25, MRPL12, KCNA10, PTPA, AURKB, HNRNPR, PRP4K, UBE2H, COG3, SET, CDAN1, AQP7, SRP72, GFER, VIRMA, FAM32A, BRD4, MSTO1, ZNF133, SRP14, AARS2, VPS18, ATP5F1E, NBAS, RPN1, MRPL57, NOL10, TOMM20, MRPL39, RBMX2, TIGD1, ZWINT, FDXR, RPL6, SRF, WAC, PRPF6, ESF1, KLC2, CHMP3, SNIP1, ACTR10, TWNK, BRCA1, CYC1, CDCA5, SNAPC4, LETM1, UTP23, ACTR8, SGPP1, EP400, POT1, MMS22L, PTCD3, CMPK1, ATP2A2, INTS15, PSMC2, EPRS1, GTF3C2, ATP6AP2, RBM39, PSMC3, EIF2B3, DAD1, DNTTIP2, HYPK, PRORP, KCMF1, TBP, TEDC1, PPP1R7, NSUN4, RBM4, CDCA8, NDUFB8, CLNS1A, CUL3, LSM3, EIF3J, RCC1, LCE1E, BORA, EEFSEC, BORCS5, KPNB1, NUFIP1, NOP10, REV3L, SNRNP40, OGT, QRSL1, TSEN54, MIS18BP1, PNO1, INTS3, RPF1, ZNF492, ANAPC10, YPEL5, ATL2, TAF6, EMC4, GEMIN8, TSG101, ATP5F1C, RPL39, SKA1, TAF1D, EMC1, NCBP2, CHEK1, LAS1L, DDX47, COX6C, BCLAF1, CHAF1B, CHCHD2, NUP85, CDC27, NPM3, RPL38, RAD17, YRDC, PMPCB, TUBG1, LPA, PRKRIP1, EIF3F, EMC3, YTHDC1, ATP6V1B2, ADSL, NOC3L, TAF1, ZCCHC9, WDR33, CNN2, TXNL4A, PEX1, GPKOW, STARD7, GINS2, POLR3D, BARD1, LENG8, DCLRE1B, RABGGTA, MOB4, COG6, POLR2D, SMG6, PAXBP1, SEC61A1, PFDN5, PLK1, TIMM9, PSMA5, FNTA, SRP9, RPLP0, RTRAF, TFB2M, SEC63, SLC7A6OS, CIAPIN1, GBF1, TAF2, NCAPG, DDX42, SUGT1, PSMB6, HECTD1, SNRPF, TUT1, ATP6V1E1, MRPS5, AATF, NDUFA11, DUT, POTEI, NVL, NCKAP1, KPNA6, PSMD2, C19orf53, SKA3, ELAC2, VPS35, RPP40, SRSF3, CDC16, ZPR1, EEF1G, MAGOH, ZBTB11, CIAO2B, NKAP, PNN, UQCRH, MRPL32, NOP58, MCRS1, ZNF559, XRCC5, HCFC1, EFTUD2, SMU1, CMTR1, SNU13, PIGH, DDX41, POLR1A, INTS6, SMUG1, PSMB2, NSL1, RPL12, PRC1, RBM19, MRPL38, PAFAH1B1, MRPS28, CEP43, TONSL, THAP11, GINS4, TRAPPC1, RPS16, GFM1, TTC1, VBP1, UPF1, DHX36, POLG2, CENPC, FAM229A, USP8, LUC7L3, SNRPG, CCNK, HYOU1, NEMF, MRTO4, GEMIN6, CENPT, DICER1, CDC37, COG4, OR7A10, ATP5F1B, CDC7, RFC3, MIOS, METTL16, FCF1, CFAP298, DDX55, NAA25, TAF8, SSRP1, ZNF674, USPL1, GAGE12J, MED20, SF3A1, GRB2, RPS20, CAP1, RPL32, CHMP4B, BPTF, ATP6V0B, SS18L2, H2BC3, RPN2, RPP21, TEAD3, RRP12, EIF4A1, CDC73, MYC, NAA15, SRRM2, GTF3A, COPS2, CTR9, CFL1, HNRNPU, ATP6V0D1, ARPC4, TOP3A, LSM2, SOD1, RNF4, CRCP, ASF1B, GPR61, MIS18A, CCT7, MIPEP, MAX, GCN1, SURF6, EGLN2, NOP9, CENPN, TPM4, TEKT2, ATP1A1, CTBP2, PDCD5, PES1, DDX10, SMNDC1, RUVBL2, SF3B1, MRPL34, CUL1, WDR4, SNRNP70, SCFD1, VHL, EMC7, WDR7, RAN, PTK2, MRPS18B, KIF20A, NUS1, MRPL2, SPC24, TERF1, SPTSSA, ATP5MG, ALG2, DDX56, POLA1, CD2BP2, PALB2, DOLK, TTI2, NUDCD3, HTATSF1, PPIL4, RPL26, LURAP1, HNRNPH1, MED14, PSMG4, FIP1L1, WDR83, SRSF11, PEF1, EIF1AD, ACTR6, PLRG1, NMD3, PAM16, SLC35B1, SLC1A5, CTNNBL1, TFRC, MARS2, RCOR1, PSMA3, WDR55, ERAL1, VMP1, NDUFS3, LTBP3, EIF3G, PPRC1, MED10, TAF1C, SLC25A3, MRPL13, NDUFA2, TIMM13, BUD23, CDIPT, SEC16A, MICOS10, VPS72, POLD1, MRPL49, OLFML3, SF3A2, DDX24, CNOT2, UBA2, RANGAP1, MED6, NFYC, RHOQ, PSMB5, INTS7, ERCC2, PPIL1, PPP1R2, AHCTF1, MRPL1, RPL23A, USP19, ZNG1B, WDR1, NUP88, CHMP6, PPWD1, WBP1L, TPT1, DNAAF10, ATP5MF, TBCB, XRCC2, SNAPC3, RPS3A, RTCB, SRP68, PPIH, VPS33A, RBM17, PPP4C, ATP6V1G1, DR1, EIF1AX, NOP53, HEATR1, SRSF6, SSBP3, SPC25, THOC2, TBCA, NOB1, RRP7A, ACTR1A, MRPS21, HMGB1, SP2, POLR2G, TLCD1, PRELID1, RBM25, TEFM, NCAPH, SINHCAF, ZNHIT2, TARS1, RPL18, PSMD12, DNAJC8, KIF14, PFDN6, EPOP, RFC1, FOXL2, RPS19, ZNF676, DHX16, GNL3, AGAP5, TOP1, UQCRFS1, CLSPN, SGF29, SRP54, UQCRC1, YPEL1, TEPSIN, POLR2I, BRF2, BUB1B, VPS29, CNIH4, FAF2, NOP14, GLI4, GNPNAT1, NOP56, EIF2S3, SFPQ, CDC26, WDR25, TLN1, RPL10, TMED2, MDN1, OPA1, KDM8, NDUFAF7, COXFA4, TWF1, RPL19, ACTR1B, OTOP1, PSMC5, LSM8, GTF2E2, UQCRB, NR2C2AP, RPS2, VPS37C, C9orf78, LAMTOR2, COG1, CSE1L, DPH2, COPS8, SBDS, NDUFAF3, NCBP1, PPP1R12A, SEPSECS, NIFK, PWP1, EIF2S1, PDAP1, RPL34, RNGTT, OSTC, GTPBP4, MYBBP1A, JMJD6, TTK, PI4KA, RAB18, DDX19B, CTAGE9, BMS1, SNF8, DNAJA1, DYNLRB1, SDHAF2, BUD31, GPN2, TIPIN, TIMM10, PSMD8, RAB6A, RBM22, NPEPPS, GTF2E1, TEDC2, UBTF, VMA22, NPAT, ZRSR2, KAT8, DDX46, PSMA1, RPS6, ANKS6, COA5, PPA1, CPSF3, VPS37A, DHX9, PGD, WNK1, CLK2, ZNF236, METTL17, COQ2, EIF3M, CA5A, EIF4B, CBLL1, KTI12, NOS1AP, CD8B, PPP1R15B, PPY, DIMT1, SUGP1, CNOT3, RPL24, MRPL44, SUPT4H1, EIF1, TRRAP, RBM8A, HAUS4, BYSL, POP7, NKAPD1, VMA12, NELFB, SEC61G, UPF3A, SASS6, RARS1, TOMM22, STN1, CDC123, DENR, CTDP1, RMP64, ZC3H8, ATP6V1C1, SART1, ETF1, RNF103, DBR1, IPO13, HSPD1, ABHD17A, REXO2, KNL1, PREB, CYFIP1, DOHH, TAF5, NUP43, PCBP1, INTS5, PYROXD1, METTL14, ADAT2, CWC25, DHFR, CCT3, USP36, RPSA, H2BC11, NPLOC4, NSMCE2, EIF4E, NPIPB6, SFSWAP, RPL13, CCAR1, WEE1, RNF8, SCAP, PFDN4, GLE1, SUPT5H, FNTB, CRKL, UQCRQ, MOK, JAZF1, LCN10, PSMD9, UBR4, ERH, PSMB4, AAMP, BOP1, ESPN, ATP5MC1, SGO1, OIP5, EIF3H, INTS11, BRF1, MAT2A, IFITM3, NELFE, CEP152, NELFA, RPL10A, GABPA, POTEG, SF3B5, GEMIN7, ESPL1, SDHC, ATF4, TANGO6, C19orf25, NDUFAF8, CYS1, RNMT, POLR3C, ORC6, BTF3L4, LTO1, NUP155, ATP6V1H, COX15, INTS1, CHERP, NOL8, COPG1, AFG2A, PHB1, EXOSC8, SNUPN, ZNF407, CBX1, CHTF18, MOCS3, PFN1, ALYREF, MRPL20, COPA, ADAT3, EXOSC10, MED30, RPAP3, NFYB, AURKA, HNRNPM, DNM1L, SHQ1, ANKRD49, RPL3, POP1, SKP1, ARHGAP11B, THAP12, USP39, DNM1, DCTN6, CCDC59, CENPH, SPDYE1, RPL18A, CEP192, PSMD3, NDUFB4, HAUS6, SSBP1, TKT, USP7, CLASRP, TFDP1, SMC3, KIF4A, DDX49, MOG, PGAM1, BAP1, UBE2M, RPS25, POP5, MEX3A, DNLZ, ORC5, RPS9, PRPF3, LTB4R2, THOC1, BIRC5, GAK, FAM133B, ANKRD11, NHLRC2, RNF168, EIF2B5, MMGT1, TPR, MED11, TADA2A, NSMCE1, PSMD14, EIF4G1, KXD1, SNRPB, PDCD6, TRAIP, SF1, AASDHPPT, AFG3L2, SRPRB, BCAR1, TICRR, SETDB1, KIN, NUP98, ANAPC1, DDX11, HMGN2, URB2, CCND1, RAC3, INO80B, TARS2, TMEM240, MYCBP, SARNP, ABCE1, ILF2, TIMCC, UFM1, PUF60, PRPF18, MASTL, PTPMT1, SRSF2, RBX1, BRCA2, NUDC, RPS21, NUBP2, OR4K1, POLD2, SEC61B, EXOC3, RPP38, UQCRC2, PC, TAF12, RPL15, METTL23, PDCD7, CHTF8, FARS2, POLR3A, POLR2C, PTCD1, MRGBP, BRD8, ENO1, PDCD2, XRCC6, CACNB3, PSMD1, CDK9, EIF5, MED28, MVD, ARGLU1, TPRKB, RFFL, URI1, CFAP20, RBM14, PAK1IP1, MED29, CRNKL1, UFL1, PLEKHN1, GLMN, SEPHS2, SMC4, TIMM22, EFL1, GTF2H3, MRPL41, NUMA1, SNRPA1, LRR1, MAD2L1, DPH3, SENP6, CCNL1, ELP5, POU5F1B, SPDL1, DDOST, SRSF10, UROD, COPE, TUBB, NAA10, ZBTB17, ACD, DUX4, RAB4A, EIF6, TOPBP1, RAC1, PRKRA, LST1, THG1L, HNRNPL, RBMX, MFN2, CSH2, SUMO2, NDC1, PHB2, RPS24, MRPL18, UBA5, PSMB1, RNPC3, CENPW, ARPC2, MED7, TIMELESS, VPS28, PSMA4, NUP62, EXOSC4, BANP, CPOX, RAD51C, PRPF4, GTF2B, TAF7, SDAD1, KRT17, TIMM8A, NUP205, RPA2, UTP11, RPP30, CPNE7, ADRM1, ZNF658, TBL3, EDC4, MRPL45, LAMTOR4, PSMD4, MAU2, SRFBP1, SRRT, PPP1R11, CARS1, TAMM41, NBPF10, MRPS22, UPF2, TSEN2, SPOUT1, MANF, TPX2, RPAP2, AP2M1, RPL35, VARS1, RPL28, IARS1, DHPS, POLR2H, NFKBIE, SKIC8, POLR3K, GPS1, DCTN5, PSMD7, CFDP1, GGPS1, MTG2, CIAO1, H2BC15, RPAIN, DNAJC9, EXOC4, E4F1, RPL13A, ATP5PO, MRPS7, NCAPD2, PRSS50, MVK, TUBA1C, MST1, MTBP, INTS4, NLE1, SMC2, INTS14, H2BC14, CCDC137, EIF3L, COA7, HAPLN2, GINS1, NFRKB, DONSON, RBM42, RPL37, NSA2, BUB3, RARS2, GTF2H1, WDR26, POLR1F, CTPS1, POLR2E, CADM4, POLE2, DNAJA3, TCERG1, DPH1, UTP6, TM7SF2, SLC35G6, ATP5F1A, RIC1, ACTL6A, DRAP1, XPO5, RPS5, GUK1, CDC40, TSR2, INTS2, OGFOD1, PNPT1, OR1E2, UBL5, TUBGCP3, TRMT10C, GALP, CS, PCNA, TXN, UBA1, INTS13, CNOT9, WDR12, SNW1, KARS1, WDR43, SNRPD3, METAP1, BNIP1, DDX5, LSM5, PTMA, HJURP, MED1, RPL36, UBQLN4, GEMIN4, CPSF4, COASY, TSR1, GON4L, ATP6V0C, PRPF40A, MRPL14, FNBP4, SART3, SLC7A5, CTU2, ECT2, TBCD, ALG13, CENPI, DARS1, SMC6, POP4, OR2T29, PRAMEF18, PSMG1, SMARCE1, NACA, FBL, CYP4F11, HSD17B12, TOE1, DPM2, MRPL24, NXF1, WDHD1, ARMC6, TOMM40, DHODH, MED8, DYNLL1, MAK16, RBBP4, ING3, SRSF7, TRMT112, HMGA1, TCOF1, ZNF317, CDC42, H2BC13, C1QTNF4, RFC5, SACM1L, PMF1, HDAC3, PLA2G10, NUP153, SEC13, UBE2I, RCL1, DDB1, HAMP, RRP15, UBR5, BCAS2, RFT1, MRPS27, METTL1, DDX54, LYRM4, CLTC, LRRC37A3, RTEL1, COX17, NAT10, PCF11, GTF2H2C, AIRIM, AKIRIN2, H2AC13, PDCD11, INTS9, CNOT1, WARS1, LSM4, ZNF284, PSMD11, URM1, GMPPB, PPP1CA, EXOSC1, EXOSC5, WDR18, GTF3C6, AHCY, TRIAP1, CPAMD8, MRPL43, HARS2, PSME1, NHP2, CUL7, DHX8, EXOC5, WDR5, DCTN2, AAAS, TFIP11, GRPEL1, DDX1, COX11, SNRNP200, CCNH, GSDMA, NOL7, NAGLU, SRCAP, ELP6, WDR77, GTF2H2, SEH1L, CEP131, CWF19L2, CDC6, GTF3C3, UTP15, LSM10, OTX1, NEDD8, SYS1, EXOC1, YEATS4, MRPS14, CHCHD4, ZRANB2, H2AC20, COPS6, METAP2, HSCB, PSMC1, TRAPPC4, ABCB7, NDUFB10, KRTAP4-2, EIF3I, PPIA, SYF2, RCC1L, VPS25, TRAPPC3, VEZT, PSMB3, CWC22, RPA1, BRIP1, MRPS12, DHX15, WBP1, PGS1, FASTKD5, RPLP1, PRMT1, EXOSC6, NUDT21, CHMP2A, C16orf86, RPS27A, PHAX, MRPL35, RPA3, RRM1, SSU72, PNISR, ELOB, SYMPK, OR1D2, TRAPPC11, NRF1, UXT, TTC27, MED4, KDM2A, FTSJ3, TRNP1, SDF2L1, GRWD1, NUTF2, SF3A3, HAUS8, C1QBP, MRPS26, RPL36A, PABPN1, POLR2K, PPP2R1A, PPIE, CHAF1A, IMP3, TRAPPC5, GGTLC2, MRPS35, IARS2, POLD3, ROMO1, HSPE1, DTYMK, PRRC2A, KRT8, RPL23, ZNF24, GET3, IPO11, GTF2A2, RPL5, ABCF1, SNRPE, CIAO3, XRCC1, SNRNP27, MYBL2, DDX19A, MRPL53, PSTK, DPH6, NDUFB3, PRPF31, RACK1, MRPL16, TMA16, SLX9, INO80, LRPPRC, PIK3C3, ZNF687, SAP30BP, AFG2B, DIDO1, ELL, STAT5A, MRPS31, NCAPH2, MIS12, POLA2, POLR3B, RNF14, SAP130, ATP6V1A, MRPL55, TREML2, GTF2F2, INTS8, RPS3, RPS4X, DPAGT1, MRE11, BRK1, NBEAL1, FARSB, SRBD1, GTF2H4, TP53RK, HARS1, ICE2, ZNG1E, PRIM1, RNF20, SAE1, ZNF830, TAF1B, TMEM127, PDRG1, THOC5, RNF123, MTPAP, NAPA, BDP1, PSMD13, COPB2, CEBPZ, PMPCA, GINS3, EXOC8, ABCB10, GNL2, NMT1, STRIP1, ALG14, HMGCS1, DDX20, TPI1, ANAPC4, RPL27A, HEMK2, DRG1, SNRNP35, MFAP1, IGBP1, MZF1, DDX6, STX5, H2AZ1, TXNL4B, CAMLG, SF3B4, NOPCHAP1, DIS3, SNRPD2, POGZ, KMT5A, ANAPC2, GTF3C5, MNAT1, KATNB1, CCT4, LAMTOR3, CRIPTO, DYNC1I2, U2SURP, RAD51D, PRPF8, KANSL3, CHMP5, YJU2B, PARN, PTPN23, DMRTA2, PCNX3, EIF2B2, AQR, CAPZB, DDX52, MRPS25, BUB1, RBBP5, IK, MLST8, COPS3, STX18, GRSF1, PCBP2, ABHD11, PCID2, C1D, UQCC2, PRDM10, EXOC2, TMSB10, RPS29, COPB1, RSRC2, SUPT16H, SUPT6H, RABGGTB, LARS1, METTL3, RPLP2, SIN3A, EIF3A, TSPYL5, EEF1A1, HUWE1, RBM10, USP9X, SAP18, ARL2, ATP6V1D, GPN3, NCAPG2, MRPL54, TRPM7, ERVW-1, PDCD6IP, CCNA2, CENPE, UBE2Z, MRPS6, SPATA31A6, WTAP, DKC1, RPL29, FBXO5, SMARCB1, HUS1, CCT6A, GEMIN5, NUP160, GSPT1, ARMC7, NUP107, RMI1, MED21, NBPF3, MCM4, NOC4L, KANSL1, NUF2, ZW10, SNAPC2, THOC3, PSMA6, TBC1D3B, PPP1R8, AK6, RPS8, SETD1A, MEPCE, OVCA2, UBA3, RPL37A, SOD2, RPS19BP1, AARS1, MTREX, EIF5A, MRPL21, DDX18, PRMT5, LIN52, CHORDC1, RIOK1, PYM1, ELP1, EIF3CL, DNMT1, MPHOSPH10, HMGCR, XRN2, UNC45A, CHTOP, PRODH, KANSL2, RPL26L1, UFD1, VARS2, BANF1, PGK1, MCM6, CDC45, TUBGCP4, MED22, URB1, CDT1, CENPK, KAT5, NUP133, KIF23, ZNF253, DDX21, CLP1, RNPS1, POLR2B, PPP1CB, RBM28, FAM50A, PSMA7, CINP, TUBGCP6, KIF18B, EXOSC9, NEDD1, NPIPA5, RINT1, DYNC1H1, ARIH1, RTF1, CTCF, MRPS24, TIMM29, UBAP1, CHMP7, CHMP1A, HCRTR1, POLR3H, CPSF1
Column: 41419_2025_8164_MOESM3_ESM.xls-TableS2_DepMap_common_essential-Gene

Genes (99): BACC1, PMF1-BGLAP, ATP5ME, CTSK, CLPP, BABAM1, EMSY, API5, RNF41, SLC10A7, GRAMD1C, UBE2F, SNAP23, ALKAL1, ZNF730, SHOC2, UROC1, FANCM, CASP8AP2, STPG4, FOXO3, PLEKHJ1, MATCAP2, ASB14, MAP3K12, RPP25L, WDR44, TFPT, C2orf76, AKAP17A, CEP295, UBAP2L, MCPH1, SNRPB2, ANKRD2, MCM10, CAD, NSD1, ANKRD40, DDRGK1, CTDSPL2, CCDC51, FDX2, ATP5MF, CASP8, KRTAP9-1, CNRIP1, FANCE, OXA1L, BRI3, SNX15, DTWD1, DDA1, ATF5, TREX2, CUL5, ATP5MF-PTCD1, FNBP1L, APOL2, DCP1A, WRAP53, NUTM1, GOLGA8B, ADGRE1, MELK, KCTD12, ZNF611, CYB5R3, TIMMDC1, CWC15, PPAN-P2RY11, DRD3, MIEF1, NXF3, ELOF1, MRPL22, CIT, STX4, MRPS33, BGLAP, IL36G, TFB1M, JCHAIN, SGO1, CNOT4, ARL6, ARHGDIA, TMEM61, CFAP298, TRIP13, OR2W3, DHRS7C, TMCO6, SLC12A8, ADAMTS18, SSR2, TASOR, CIAO3, BLTP1
Column: 41419_2025_8164_MOESM4_ESM.xls-TableS3-gene

Paper: PMC12586712
